Paper: PMC10983895
Gene lists read by software from the paper's tables and supplementary files (Rummagene). Names were converted to human gene symbols, whatever the organism studied; row order is not kept.

Column: media-2.xlsx-Sheet1-Unnamed_0
Genes (54): B4GALT5 B3GALT1 B4GALT3 DEGS2 CERS6 SGMS2 KDSR ST3GAL4 CERS2 ST8SIA3 PLD4 ST6GALNAC6 B3GALT4 ST3GAL2 ST6GALNAC2 B3GALT2 SPTLC2 B4GALT2 B3GALT6 SPTLC1 CERS3 ST6GALNAC5 SGMS1 ST3GAL3 B3GALNT2 DEGS1 ST8SIA2 B3GALNT1 ST3GAL1 B4GALT7 ST6GALNAC4 B4GALT4 CERS4 FUT1 CERS1 PLD3 ST8SIA5 B4GALT1 ST6GALNAC1 B4GALNT3 ST3GAL5 ST8SIA6 ST3GAL6 CLN5 B3GALT5 UGCG ST6GALNAC3 ST8SIA1 FUT2 CERS5 B4GALT6 B4GALNT1 ST8SIA4 B4GALNT2
